Gene lists read by software from the paper's tables and supplementary files (Rummagene). Names were converted to human gene symbols, whatever the organism studied; row order is not kept.

Genes (33): ADM DUSP2 MXD1 PTPN7 IL1A CCL7 DHRS3 TNFAIP3 CDC42 IL6 NAB2 PDE4B IFIT3 MAPK6 IFI44 EREG BTG3 CD9 SERPINB2 PTX3 STX1A IRAK2 TNF IL1R1 PTGS2 ATF3 CCL20 CXCL2 IL1B BCL2A1 MAFF THBD CCL2
Column: Data_Sheet_1.docx-2-Unnamed_0; Data_Sheet_1.docx-3-GENE
Caption: Click here for additional data file

Genes (8): IL6 IL1B IFI44 IFIT3 CCL20 CCL7 NAB2 CCL2
Column: fpsyt-08-00034.nxml--Unnamed_0
Caption: cluster as found with principle component analysis is shown relative to HCs in Table **2**  Monocytes in bipolar disorder patients compared to healthy control (HC)Cluster 1IL1BCCL20IL6Cluster 2NAB2CCL7CCL2Interferon-related clusterIFI44IFIT3Glucocorticoid receptor (GR) αGRβHepatocyte growth factor

Paper: PMC5357747
